Paper: PMC13325810
Gene lists read by software from the paper's tables and supplementary files (Rummagene). Names were converted to human gene symbols, whatever the organism studied; row order is not kept.

Column: CPR-9999-e70232-s001.docx-0-Gene; CPR-59-e70232-s001.docx-0-Gene
Genes (9): CDC25A CDK1 CDK2 CSTB DNMT3B LDHA MT-ND6 NANOG SOX2
